Gene lists read by software from the paper's tables and supplementary files (Rummagene). Names were converted to human gene symbols, whatever the organism studied; row order is not kept.

Genes (9): CANX, FGFR1, SOAT1, STAR, ACSL4, FATE1, ERN1, RANBP2, CYP17A1
Column: bvaf198.nxml-Table_1-Gene

Paper: PMC12745764
